Paper: PMC10315044
Source: Rummagene, which extracts columns of genes from supplementary tables. Genes are given as human symbols even where the study used another organism, and not in the table's order.

Column: 13048_2023_1201_MOESM1_ESM.xlsx-Sheet1-Supplement_Table_1_Genes_related_to_the_steroid_hormone_biological_process
Caption: related to the steroid hormone biological process by querying GO and KEGG pathway-related genes (GO0**1**)  Additional file 1: Table 1. Genes related to the steroid hormone biologicalprocess
Genes (74): AKR1C1, AKR1C2, AKR1C3, AKR1C4, AKR1D1, BMP2, BMP5, BMP6, BMPR1B, CACNA1H, CLCN2, COMT, CYP11A1, CYP11B1, CYP11B2, CYP17A1, CYP19A1, CYP1A1, CYP1B1, CYP21A2, CYP3A4, CYP3A43, CYP3A5, CYP3A7, CYP7A1, CYP7B1, DAB2, DGKQ, DHCR7, DKK3, EGR1, HSD11B1, HSD11B2, HSD17B1, HSD17B12, HSD17B2, HSD17B3, HSD17B6, HSD17B7, HSD17B8, HSD3B1, HSD3B2, MED1, PPARGC1A, REST, SCARB1, SCP2, SRD5A1, SRD5A2, SRD5A3, STAR, STARD3, STS, SULT1E1, SULT2B1, UGT1A1, UGT1A10, UGT1A3, UGT1A4, UGT1A5, UGT1A6, UGT1A7, UGT1A8, UGT1A9, UGT2A1, UGT2A3, UGT2B10, UGT2B11, UGT2B15, UGT2B17, UGT2B28, UGT2B4, UGT2B7, WNT4
